Source: Rummagene, which extracts columns of genes from supplementary tables. Genes are given as human symbols even where the study used another organism, and not in the table's order.

Genes (13): GAL VEGFA SDC3 GRN BRAF BMP8A TNFRSF11B TNFRSF21 STC2 CORT GNRH1 VAV1 PSMD10
Column: 41598_2020_Article_75573.nxml--Symbol
Caption: To identify the optimal prognostic signature of OS based on IRGs, 8**2**  IRGs function in the prognostic signatureBRAFCORTGALGRNSTC2TNFRSF11BBMP8APSMD10VEGFAVAV1GNRH1SDC3TNFRSF21

Paper: PMC7591524
